Paper: PMC9850523
Source: Rummagene, which extracts columns of genes from supplementary tables. Genes are given as human symbols even where the study used another organism, and not in the table's order.

Column: 12888_2022_4513_MOESM1_ESM.docx-0-ABB
Caption: the differential expression of 48 cytokines including pro-inflammatory, chemokines, and growth factors (Supplementary Table **1**)  Additional file 1: Supplementary table 1. The 48 cytokines tested included pro-inflammatory cytokines, chemokines, and growth factors. ABB: abbreviation. Supplementary table 2. Functional ability between the SCD group and NSCD group. Supplementary table 3. Difference of the cytokines level between the NSCD and SCD group at baseline. Supplementary figure 1. Correlation of the cytokines level and PDQ-D scores at baseline. Supplementary figure 2. Relationship between cytokines at baseline and the PDQ-D subtests (A), SDS scores and subtests (B) both at baseline and after 8 weeks treatment
Genes (10): IL10, IL13, IL1RN, IL2, IL3, IL4, IL5, IL6, IL7, IL9
